Gene lists read by software from the paper's tables and supplementary files (Rummagene). Names were converted to human gene symbols, whatever the organism studied; row order is not kept.

Genes (27): AVPR1B, OXTR, CRHR2, PITX1, NPY1R, SERPINA6, NPY2R, CARTPT, AVP, CRHR1, HCRTR2, CRH, GLRA1, GAL, NR3C1, FKBP5, NPY5R, CCK, AVPR1A, NPY, CRHBP, MC2R, NR3C2, HCRT, HCRTR1, GALR1, OXT
Column: v1.xml-Table_1-Gene_symbol

Genes (10): NR3C2, CRHR1, NR3C1, MC2R, AVP, GALR1, CRHBP, FKBP5, GAL, NPY5R
Column: v1.xml-Table_2-A_Opioid_addiction

Paper: PMC4065216
